Paper: PMC10336826
Gene lists read by software from the paper's tables and supplementary files (Rummagene). Names were converted to human gene symbols, whatever the organism studied; row order is not kept.

Column: NEUROLOGY2021174577.pdf-2-Ion_channels
Genes (11): SCN2A, CHRNA2, CACNA1A, KCNQ2, CACNA1E, CHRNB2, CHRNA4, KCNA2, SCN1A, SCN8A, KCNT1
